Paper: PMC12032223
Gene lists read by software from the paper's tables and supplementary files (Rummagene). Names were converted to human gene symbols, whatever the organism studied; row order is not kept.

Column: 41598_2025_Article_98463.nxml-Table_1-Gene
Genes (18): KRT8, PRSS1, CENPA, TUBA1B, MT1G, HMMR, NEK2, PCNA, TUBA1A, PLK1, C1QTNF3, CDCA3, PIMREG, RNASE1, SIAH2, MOB2, UBE2C, ECE1

Column: 41598_2025_98463_MOESM1_ESM.xlsx-CR_ligand-receptor_scoring-Unnamed_0
Genes (98): MFGE8, VEGFD, HSP90AA1, TGM2, COL3A1, RARRES2, NID1, CSF2, MDK, CD14, RPS19, VCAM1, LAMC3, HSP90B1, PLAU, CXCL12, SHBG, FN1, ADAM12, PKM, LGALS3BP, LAMC1, SLPI, CALR, UBA52, TIMP1, ADAM17, VTN, COL7A1, PTMA, ADAM15, LAMA2, SEMA7A, LAMB2, P4HB, COL1A2, LAMA1, C3, LAMB3, PSAP, VIM, LAMB1, HLA-B, HSPG2, FBLN1, COL18A1, THBS1, COL5A2, B2M, TNC, VCAN, GZMB, MMP7, VEGFC, NPNT, LAMA4, FBN1, ARF1, VEGFA, COL1A1, COL6A2, HLA-E, TIMP2, COL4A5, ANXA1, COL5A1, COL4A1, F13A1, PRND, PDAP1, IGF2, LAMA5, RTN4, THBS2, COL6A3, LAMC2, HLA-A, NGF, NTF4, RELN, CALM1, SERPING1, HLA-C, CP, DUSP18, HMGB1, SPP1, GNAS, COL6A1, CALM2, COL11A1, MATN1, APP, ICAM4, COL2A1, GSTP1, ADAM9, HBEGF

Column: 41598_2025_98463_MOESM1_ESM.xlsx-CR_ligand-receptor_scoring-Unnamed_3
Genes (127): ITGB3, KIR2DL3, ITGAV, BMPR1B, KCNN4, CELSR1, CD81, SORT1, CD1B, ADCY9, ADCY8, CMKLR2, ERBB2, TLR1, KLRC2, GPC2, ITGB8, GJB2, LILRB1, ITGA6, NOTCH4, KIR3DL1, HMMR, TFRC, TLR9, CD4, GPR37, SLC9C2, TLR2, DDR1, VANGL1, ITGA3, FAS, GCGR, THBD, RPSA, VIPR1, CD9, ASGR1, IFITM1, CD151, FGFR3, ITGA5, LRP2, TNFRSF19, CNTNAP1, NCSTN, CD3D, GPR37L1, ADORA1, GPR162, AGTR1, IGF1R, PGRMC1, CD74, INSR, ITGA1, RTN4RL1, DDR2, CAV1, HLA-F, APLP2, TSPAN1, ADCY7, SDC3, LILRB2, ABCA1, C5AR1, TLR4, ITGB1, TLR7, CD63, CMKLR1, TRAF2, MAG, PDGFRB, LINGO1, CD44, ALK, CFTR, KLRC1, ITGA2, BCAM, MYLK, SDC4, PDE1A, PTPRZ1, CD46, PTGDR, SLC40A1, AVPR2, BEX3, CLDN4, TNFRSF21, TGFBR2, KIR2DL1, NGFR, ADCY1, PTPRA, KLRD1, ADRB3, KIR3DL2, CANX, EGFR, SELE, SDC1, PTGIR, PTH2R, SLC16A4, LRP1, ITGB2, LHCGR, SELP, PLD2, CRHR1, NOTCH1, TSHR, TGFBR1, CCRL2, PTPRB, ITGA4, IGF2R, CD47, CD3G, RTN4R, GPC1, ACVR1

Column: 41598_2025_98463_MOESM1_ESM.xlsx-PR_ligand-receptor_scoring-Unnamed_0
Genes (37): PKM, GAS6, CCN1, HRAS, B2M, NTF4, DCN, CALR, ANXA1, UBA52, HLA-C, GNAI2, GSTP1, PSAP, LAMB3, GNAS, TIMP1, HSP90AA1, ARF1, CALM2, SERPING1, MMP7, HLA-B, APP, C3, TGFB1, DUSP18, LAMB2, HMGB1, LAMA5, VIM, ICAM1, LAMC2, IGF2, LGALS3BP, HLA-A, HSP90B1

Column: 41598_2025_98463_MOESM1_ESM.xlsx-PR_ligand-receptor_scoring-Unnamed_3
Genes (47): TYRO3, CELSR1, IFITM1, CAV1, CD63, TGFBR2, INSR, CD46, AXL, EGFR, PDE1A, SORT1, ADORA1, MET, ERBB2, KCNQ1, BCAM, LRP1, ABCA1, TGFBR1, CANX, ERBB4, IGF2R, VANGL1, AVPR2, ITGAV, ACVR1, ITGA3, GPR37, PLD2, SLC9C2, BEX3, MYLK, TFRC, CD81, BMPR1B, IGF1R, DDR1, TRAF2, THBD, ITGB1, CD151, RPSA, CD44, APLP2, CD74, HLA-F

Column: 41598_2025_98463_MOESM1_ESM.xlsx-PD_ligand_receptor_scroing-Unnamed_0
Genes (75): COL3A1, COL6A1, HSP90AA1, CALR, FN1, MMP1, PLAU, APOE, COL4A5, LAMC2, VIM, LAMC1, TGM2, THBS2, B2M, HSPG2, LAMB1, CD14, GPC3, COL11A1, ADAM12, P4HB, SPP1, CALM3, ADAM9, ARF1, FBN1, PSAP, ADAM15, TNC, LAMA1, TIMP2, UBA52, COL6A3, NID1, COL4A1, COL1A1, NPNT, COL1A2, CXCL12, TIMP1, LAMA5, GNAS, MDK, PKM, LAMB2, COL2A1, COL6A2, DUSP18, COL4A4, HLA-A, COL5A2, HLA-C, GNAI2, IGF2, RTN4, VCAN, COL18A1, FBLN1, ADAM17, COL5A1, ANGPT1, VEGFA, HMGB1, PDAP1, CALM1, LAMB3, LGALS3BP, CALM2, COL4A3, HSP90B1, LAMA4, HLA-B, APP, PLTP

Column: 41598_2025_98463_MOESM1_ESM.xlsx-PD_ligand_receptor_scroing-Unnamed_3
Genes (85): SDC2, VANGL1, ITGB6, COL13A1, TGFBR2, EGFR, LRP8, ITGB8, PLD2, TFRC, ITGA5, SDC4, NOTCH1, VLDLR, ITGB1, ITGA6, GRM3, TSPAN1, ITGA2, ASGR1, ITGAV, PDE1B, GPR162, SDC3, IGF1R, DDR2, LDLR, SCARB1, ADORA1, ITGB4, GPC2, NCSTN, INSR, CD79A, TNFRSF11B, NOTCH4, FAS, ITGA1, CANX, LRP5, GPC1, IL17RC, APLP2, PDGFRB, RPSA, PTPRA, ERBB2, ADCY1, LRP1, CD44, ABCA1, HFE, ITGA7, THBD, CAV1, UNC5B, PLAUR, CD74, ADCY9, HMMR, SORT1, SORL1, HLA-F, TGFBR1, ITGA3, TNFRSF19, IGF2R, NT5E, CACNA1C, LINGO1, ITGA4, ACVR1, S1PR3, FGFR3, DDR1, CD36, SDC1, RTN4R, CELSR1, MYLK, TNFRSF21, CD81, CD63, KCNN4, ITGA2B

Column: 41598_2025_98463_MOESM2_ESM.xlsx-CR_LDA_genes-Unnamed_0
Genes (543): DAD1, KLK6, FASTK, FOLR1, CXCL16, RNASE1, DEK, CKB, MAP1LC3B, SCNN1A, AKAP9, MT1X, CAMTA1, CDKN2A, THRAP3, HEXB, PDZK1IP1, PLOD2, HSPA8, BST2, SRI, NDRG1, NOC4L, IGF2, CNBP, CMTM7, CEBPD, SERINC2, PRSS2, PLAAT4, CLDN16, KRT7, PIGT, RHBDD2, KRT18, LAPTM4A, RCN2, UBL5, SNRPD1, CCNDBP1, ZFPL1, COPS9, WDR83OS, HERPUD1, ARL6IP1, GPX1, MFAP4, ECH1, FBL, GSN, UACA, DUT, IGFBP2, HP1BP3, MANF, NQO1, CLDN3, KLF6, HNRNPA2B1, IRF2BP2, HLA-DPA1, NUPR1, TXNRD1, EIF3L, SAT1, HDAC7, MT-ND6, C1S, CTDSP2, DAPL1, CD24, WT1, CTTN, HMGN2, RAD17, PRDX2, ZNF24, COMT, IMPDH2, AKR7A2, MRPL32, NIPSNAP3A, VIM, MT-ND4L, ZNF22, FMOD, HSP90AA1, AHNAK2, ATP5F1A, COXFA4, NME1, PLTP, SEC11C, C19orf33, SETD3, ECE1, MEAF6, PRKCI, NEDD8, EIF3E, HSPB1, SMIM7, APOA1, TPT1, MKKS, MCM7, TXNDC12, TPM4, SMS, NSA2, EIF3D, CHCHD10, ELF3, KRT17, SON, HSPA5, ARL13B, IFRD2, KRT8, ATP6V0B, ANP32B, PSMB8, PERP, UNC5B, CNN3, KRT19, WLS, CP, NPM1, SLC25A5, TCEA1, BNIP3, SBDS, FXYD5, TUBA1C, EFNA1, LTAP1, AHNAK, LSM4, HMGB3, CAPN2, ZDHHC12, KCNK15, SOCS3, ARMCX6, EEF1A1, CNPPD1, G6PD, RAB5B, PTGDS, SQSTM1, TPM1, SLC25A6, MAL, PSMD7, NOC2L, NECTIN2, PLIN2, TCP1, TM7SF2, CD9, ESD, SRP72, CCNG1, PGS1, ALKBH7, TMEM9, HSPH1, RHEX, DMAP1, BAG1, ALCAM, SLC35B2, HMGCL, ATP1B1, PHF14, SH3GLB1, APP, CKS1B, DDAH2, MT-ND2, ATF6B, HNRNPM, CLIC1, DMAC1, CLDN4, LSM8, ABHD11, EEF1B2, RAB5IF, CLTB, TIMCC, P4HB, NSMCE1, MITD1, YIF1A, COX6B1, CRIP1, KXD1, ID1, NFKBIA, TRA2A, ZFP36L1, NAXE, UPK3B, UBE2C, TWSG1, PRSS1, RBMX2, RHOC, VCL, TM4SF1, ANXA3, MRPL18, DBI, FTL, TMA7, LCN2, ANAPC15, CYBRD1, HPS3, GSTO1, SYNE2, UBE2D1, EMP3, TUBA1A, RNASET2, PSMC2, NFIA, CD74, HNRNPL, RBP1, MTHFD2, CDH6, SF3B6, TNNT1, PDIA4, EEF2, GAPDH, GPX4, TUFM, DDX21, COX5B, TNRC6B, DECR1, MT2A, RSRC2, OST4, EIF3J, PDIA6, CFB, LSM5, SEC61A1, TBC1D17, MT-ND5, RNASEH2C, SLC39A1, SLC41A3, C20orf204, REXO2, EIF1AX, AP2M1, ERH, BFAR, CRABP2, JUNB, RAB34, STMN1, S100A6, EIF3F, ITFG1, ANXA11, MT-CO1, ATP5F1C, ANAPC5, TXN, MT-CO3, CEBPB, CAV1, ARHGEF2, DUSP1, MCUR1, HMGB2, RACK1, PNRC1, SPOCK2, UQCRQ, NDUFA5, ANXA7, ENO1, RARRES2, FOLR3, ADISSP, PPP1R15A, FAAP20, ATP5MC3, TEX264, NT5C, LSM3, H2AJ, ITGB8, PCNA, DUSP23, ARLN, ACTN4, ATP5ME, ECE2, N4BP2L2, ATP5IF1, MZT2A, BIK, HMGA1, VDAC2, TIMP1, TSC22D1, IL4I1, HNRNPA3, SNRPE, DOK5, VAT1, GADD45GIP1, PLLP, HLA-DRB1, RAP1A, MEX3A, CAV2, SNCG, GLUL, WSB1, PSMC5, MGST2, BLVRB, YY1, DDR1, UBA1, EIF3K, PPP1CB, PGK1, COL18A1, SLPI, S100A16, TCEAL1, HLA-DRA, SNRPF, IFRD1, PDIA3, MGST3, UXT, RANBP1, SRSF3, RSL1D1, SMIM30, SERPING1, WFDC2, SLC34A2, MT1E, ZFP36L2, S100A10, CD81, MED29, H2AZ1, PATZ1, TRIM56, LMNA, SMARCE1, PPIA, MT-CO2, SHMT2, FABP5, ARGLU1, SUB1, HSPA1B, JTB, RGS10, AFDN, TUBB4B, MT-ATP6, NOP53, TXNIP, FTH1, ASL, ITM2C, TSPAN1, PRXL2A, TPR, GHITM, C12orf75, PPP1R14B, C2orf68, FBXO21, JUN, HLA-B, HLA-E, RAB14, HEBP2, PKM, RBM42, SH3YL1, NUCB2, BRI3, UBE2N, CLK1, SLC3A2, HLA-DPB1, MRPL47, CCT2, SMIM19, EMX2, MT-ND4, MT-ND3, CD164, UQCRFS1, LYPD6B, ATF5, LITAF, LRP10, HLA-C, OSTC, BSG, HSPA1A, SERF2, S100A11, IER2, CALM2, LDHB, RNF130, LDHA, VEZT, PCNP, GOLT1B, TACSTD2, SKP1, PQBP1, GGH, VKORC1, EMC4, TIMM13, HMGB1, ADIRF, HACD3, PPIB, PSAT1, YWHAQ, CLU, BTG3, TUBA1B, MUC1, PSMA5, LAMA5, CCL28, PSME2, IFITM3, CCT5, HSBP1, HLA-A, YAP1, PSMD2, ATP2A2, PGAM1, POMGNT1, S100A14, CFAP298, TAGLN2, IFI16, MT-CYB, UBA52, HSP90B1, CYBA, PHIP, TSPO, UBB, AKR1C3, PPDPF, MT-ND1, MRPL37, NKTR, ALDOA, NCKAP1, RAN, PPP1R2, ILF3, P4HA1, CAPZB, MT1F, KMT2E, PPA1, FHL1, CAP1, MIDN, CTSB, CRYAB, SLC25A3, MZT2B, SCGB2A1, NUCKS1, NIPSNAP2, NECAB3, FUS, SOX4, DDX5, SH3BGRL3, IFITM2, REEP3, NBEAL1, LY6E, PIK3IP1, ARL3, TUBB, DNAJB1, S100A1, CHMP4C, AGRN, PRDX6, CALR, CIRBP, PTMS, METTL9, S100A4, ADAR, CD63, H4C3, PAM, C3, PXMP2, MSLN, ATF4, UBC, GUK1, ANXA1, H2AZ2, KLK5, PAIP1, STON2, SMDT1, DDIT3, MIX23, MT1G, VAMP2, CKS2, ZNF207, KLK11, PNISR, PSMB5

Column: 41598_2025_98463_MOESM2_ESM.xlsx-PR_LDA_genes-Unnamed_0
Genes (484): CMAS, MDH2, HMGN3, ARPC1A, ATP5MC2, CHURC1, OPN3, MT-ND1, AP1S1, COMMD1, GDI2, CALB2, PSMC3, APEX1, DPM3, COX6C, PABPC1, MT-ND2, TMEM87A, TMSB4X, TPT1, TPM3, REXO2, SQSTM1, UQCRH, YY1, GTF2I, PERP, HSP90AB1, TSPO, PSMB5, SELENBP1, AHNAK2, TIMP3, EIF4A1, MYL12A, SIAH2, SLC39A1, EID1, GAPDH, EPCAM, SVIP, TMEM14A, TACC1, MRPL34, MLEC, MT-ND5, EIF1, FTL, PRRC2C, ATP5MJ, RASSF7, H4C3, TM7SF2, PHLDA3, PRNP, HNRNPF, COX5B, SSR2, PGLS, MBOAT7, PCP4, LY6E, HMGB1, NDUFS8, DBI, ARL6IP5, NUPR1, TRIM56, SNRPG, ACTA2, HSBP1L1, ATRX, MT-CO3, PTMA, NDFIP1, SERPING1, ATP5F1A, SLC40A1, LAMP1, POLR2J3, MT-ND3, ATP5ME, SNRPD2, FKBP3, RBM25, DAZAP2, LGALS3BP, CRIP1, PHAX, PSMG1, IFI27, PSMA2, KRT7, H3-3B, IGFBP2, LAPTM4A, SRM, EEF2, YIPF5, ATP5F1D, RACK1, SARAF, PTMS, ERH, EIF3L, SELENOP, PCM1, CHMP4B, BTG1, HNRNPA2B1, ARL6IP1, MARK3, ATRAID, RAN, NR2F6, IMPDH2, HSP90B1, MT1E, YBX3, RBM3, ATP6AP2, MYL9, THOC3, PTPRF, PABPN1, IER2, PGK1, SUMO2, PSMC1, CREG1, SLC25A5, ARL2, SNX3, BTF3, KLK11, RABAC1, COXFA4, COX17, NDUFB4, NAP1L1, HSP90AA1, CNIH1, CAST, ATP6V1B1, TPD52, MORF4L1, MICOS10, SDCBP, SSU72, NDUFS6, TMEM139, FBL, PAIP2, CDC123, UGP2, COMMD6, ARL6IP4, SUCO, NACA, APRT, DAD1, CFL1, MRPL12, RNF7, SLC25A6, EIF3M, TOMM7, MFGE8, MGAT4B, ANXA11, ESD, CETN2, RBM39, APP, SEC11A, SCG5, MRPS31, PNRC2, DEK, VDAC2, NDUFA10, DAPL1, MAGED1, CLU, MT-ATP6, S100A10, TUBA1B, MT-CO1, LMAN1, SUCLG1, DPCD, NDUFB7, LGALS8, BUD23, RSL24D1, IGBP1, DUSP23, COX7C, VEZT, TSTD1, C11orf58, NDUFA13, ZFTRAF1, TMEM203, YWHAQ, EIF1B, MT-CYB, TUBA1A, ELOB, COMMD7, IMP3, LDHA, TACSTD2, VSIR, JUNB, ATP6V0E1, LSM1, SMS, CCND1, PUM2, KRT10, FABP5, ARPC3, CNPY2, SRSF5, NECTIN2, KRT19, PBX1, TUBA4A, PSMB8, SKP1, CYB5A, MEA1, RAB4A, SPCS1, VGLL1, N4BP2L2, HBP1, ETFB, CCDC3, ALDOA, GPX3, NUCKS1, CARHSP1, SERPINH1, JTB, UQCRC2, MT1X, CEBPD, C1R, MRPL43, NFYB, HNRNPK, HDAC1, ATP1A1, LGALS3, CHCHD10, PHB1, ARGLU1, SUB1, SERBP1, KMT2E, PNOC, DYNLT1, PET100, ADIRF, HSPA8, ARID5B, UQCC2, PRDX2, MPHOSPH8, MAL2, NDUFB11, CST3, SSB, SMIM26, ATP5F1B, RBM8A, SPINT2, ACTB, DDX46, RBMX, PIGT, ATP5MC1, CAV1, MT-ND4, SORBS3, PPP1CC, ANAPC5, IMP4, EIF3A, MSLN, ASH1L, CHI3L1, PSMD2, HMGN2, ITLN1, SRRM2, CD74, KCNK15, TMEM176B, MCTS1, HEBP2, MT-ND4L, PHGDH, S100A14, MZT2A, PDIA3, VDAC1, LCN2, PSAP, SRSF9, DCN, ANXA7, TUFM, PSMD6, UBC, CALD1, CD46, FIBP, LUC7L3, SOX4, GON4L, ATF4, COPZ1, TRA2B, TFPI2, ERP29, NDUFA3, ISYNA1, NUCLEOLIN, LYPD1, RTN4, NENF, SERP1, FXYD3, CD151, HNRNPA3, YPEL3, CALR, SH3BGRL, MAGED2, FOLR1, LAMP2, TMEM59, NDUFS7, PPIB, SUCLG2, TPM4, RAB5IF, ANXA1, EEF1D, PSMD4, RSRC2, RIC3, TAGLN, GNAI2, LRPAP1, PRPF40A, COPE, BCAM, TMEM134, ARF1, ZMAT2, CCT5, CYBA, PCMT1, CPE, MRPL41, ISCU, OAZ1, BRI3, FAM133B, S100A11, ISLR, TUBB4B, DGAT1, CCDC146, SNRPA1, MT-CO2, RSBN1, COX7B, ID2, COPRS, FKBP1A, ASAH1, APMAP, ITGB1BP1, MANF, BST2, SF3B6, SDHB, LSM5, FOS, TNNT2, NDUFAB1, PNRC1, ITGB1, TMEM208, VAMP8, MTCH1, LEPROTL1, TM4SF1, LSR, GADD45GIP1, TAF1D, MIF, SRI, SMDT1, CHMP2B, RBM17, SELENOW, KRT18, MRPL23, IFITM3, MAP1LC3B, TRAP1, VPS28, S100A6, PPDPF, FBXO3, CD9, CIRBP, TMEM147, TXNIP, NDUFA2, CLIC1, YWHAE, KLK1, MIMS2, CLDN1, ATP6V1F, C3, PTTG1IP, MDH1, TADA3, COX7A2, C19orf33, KRT8, GHITM, AURKAIP1, MARCKSL1, HLA-DRA, PCNA, DHX36, CPVL, TNNT1, TMEM205, NFKBIA, B2M, MZT2B, PPA1, DNAJB6, ARPC1B, CD81, DDT, ATP5MC3, ATP5F1C, ST13, SLPI, GAS6, MOB2, WFDC2, ATP1B3, FUS, SF3B5, STUB1, PNISR, SDR39U1, SLC1A5, SIVA1, TPI1, APH1A, VPS29, ABRACL, SNRPC, PDLIM1, TMBIM6, ITM2B, MTLN, UQCRFS1, PEPD, RARRES2

Column: 41598_2025_98463_MOESM2_ESM.xlsx-PD_LDA_genes-Unnamed_0
Genes (596): FBXO5, LMNA, CADM1, SLC1A3, PPIC, EIF6, ELK3, HOXA7, HSDL2, PAM, PODXL2, MKI67, NDUFAF2, PXDN, LRRC58, SAT1, SNCG, PON2, TAGLN2, SEPTIN7, S100A1, CCDC146, CLDN4, PLP2, RUVBL1, FBXO21, TGFB1, TKT, CENPA, PTPRS, VIM, PRMT1, TUBA1B, BAIAP2L1, GGH, ACTN4, AMZ2, NUSAP1, RARRES2, MT-ATP6, DNMT1, NEBL, FBN2, CTDSPL, YPEL3, AKR7A2, CST3, SIPA1L2, TNNT1, NEK2, DTL, COMMD3, CLDN1, FLRT3, CREG1, RBBP7, CLU, EPCIP, NRP1, HMGB2, IFI27, PRAME, CTHRC1, STXBP6, LIMS1, COL4A4, IFITM1, GSTO1, CRYAB, CD74, UBE2T, ITM2B, EPCAM, EMP2, C1orf56, PIMREG, TNNI3, COA1, GPX3, RALY, MYCN, EGFL7, PCBD1, MORN2, RGS5, ATAD2, SPARC, NUDT1, C12orf75, TMSB15A, SNRPB, RAB11FIP2, FN1, SUGP2, MT-CO3, ZKSCAN1, MOXD1, H3-3A, XRCC2, TOMM40, ARHGDIA, ZC3H11A, DDA1, SHISA5, PXMP2, SLC35F6, RBM17, CSNK2A1, KIF3A, TPM1, ANXA2, VMP1, FKBP3, ABLIM1, CDC37, USP10, C1QTNF3, COMMD7, SAE1, MSMP, ANKLE2, HLA-B, ARHGEF28, SVIP, SPOCK2, TEAD2, TROAP, PDIA3, MAP3K13, VAMP8, STMN2, TUBA1A, C21orf58, TOMM20, NOL7, SPCS3, CACYBP, MT-ND1, IFT57, AKAP12, DSP, EPHB1, SRSF6, MMP1, PRPF8, MT-CO2, LRATD1, CDC42SE1, AFDN, CTXN1, PSMA4, CCT5, CCND1, COMT, EMD, SMARCA4, BIRC5, KITLG, TUBB2A, S100A11, NXT1, NLRP1, ATP1A1, PRKD3, CYTL1, LIG1, NUDC, P4HA1, CBX6, MCM5, AP3S1, TMEM233, KPNA2, PPIF, CSTF2T, HNRNPH1, MRPL20, MIDN, GTSE1, FYN, HLA-DMB, CIAPIN1, TMEM205, ZNF608, PIERCE1, MKKS, ATAD5, MT-ND3, PHGDH, BNIP3, MT-ND5, TPPP3, RUFY3, CCNB1, RTKN2, AIF1L, CENPU, CMSS1, HELLS, TPX2, MAL, STARD7, GUCY1A2, MMP14, SSB, GLO1, ILF2, CKS1B, SPATA33, RDH10, COXFA4L2, ATXN10, CDCA3, SGCE, BRCA1, NAE1, MIF4GD, MRPL23, MT2A, PAFAH1B3, ATP6V1D, AKR1B1, PCM1, FDPS, EIF3E, JUND, EML4, LGALS1, EIF5A, SPRING1, PTN, SLC2A1, EMC8, CXCL14, SLBP, S100B, BCAM, H2BC9, CRTAP, MTCH1, GPC3, THAP5, RACK1, SMARCE1, COBLL1, NCKAP5, LSM6, CAPZA1, FABP7, MRPL3, PIGX, MGST1, PRIM1, TIMCC, GOLIM4, AHCY, GAPDH, PCSK1, ZC3H6, HMMR, SNRPG, CENPM, DUSP23, PDCD5, UBTF, IGFBP3, SERPINF1, HMGA1, ALDOA, REPIN1, COX15, NOSIP, SPARCL1, PPM1H, RECQL, AK4, EXOSC5, FABP5, CHMP3, HSP90AA1, S100A6, MPC2, TMEM106C, ALDH9A1, GPR161, TOP2A, BOLA3, SNRPA1, B2M, PLK1, NOS1AP, POLD2, WLS, FKBP4, RFC1, CKB, CENPK, JPT1, MYL9, ATF4, SEC13, SOCS3, UNG, PARD6B, MT-CYB, DPM1, METTL5, MECOM, MRPL27, RBP1, ITGA2, FGL2, KCNJ15, MLLT11, SPC25, POLR2E, TYMS, TOMM7, LEMD1, S100A10, TMEM176B, TSTD1, MCM7, SPINT2, ODC1, C1orf226, MSH6, PCCA, LAGE3, CXXC5, CRELD2, HAPLN3, GMNN, RHOBTB3, SPATS2L, HOXD9, CENPW, BCL11A, ARL6IP1, PPP1CB, CALM1, METTL21A, PRDX4, SPCS1, CERS6, SDR39U1, MINDY2, SARAF, TESC, LLGL2, TSPYL1, DPY30, PRKDC, TXNDC17, HPCAL1, RGS10, CDK12, ITPRIPL2, CDKN3, SSR3, CKS2, CHCHD6, DCDC2, POGZ, ANP32B, RAD51AP1, RAB31, EIF1, MTHFD2, ACTL6A, FAM161A, EEF1E1, CAT, H4C3, PCSK1N, S100A16, BCL2L1, ZDHHC4, CDH6, CA12, RAB3IP, SLC41A1, ADD2, IFI44L, MCM2, KIF14, PRDX2, LAMB3, ZWINT, ZNF638, NDUFA9, BEX2, IFITM3, MFHAS1, DHFR, ATP5F1B, CA4, CXADR, SNRNP25, TRA2A, FZD3, IGFBP5, SRSF3, EMP3, TRAPPC6A, ORC6, ACTB, LRRC75A, CENPF, DNAH5, SMC4, VCAN, CTNNB1, EMX2, UBE2C, PCNA, IDH2, NUDT5, TUBA1C, HLA-A, H1-0, FAT1, THYN1, KIF9, S100A9, SIVA1, PTTG1, PBK, UBE2S, NBEAL1, DDR2, NUP155, MYBL2, CTNNAL1, STMN1, TPRKB, ZNRF3, OAF, IGF2, C22orf39, GLIPR1, PKM, CDK1, LTA4H, STAT1, MAGI1, GPM6B, SOD3, RANBP1, UHRF1, POP7, MCM3, PARP1, TMPO, TRIM38, MGST3, DEK, SLC29A1, VGF, PIGM, PDCD11, TP53, CCDC34, RAB35, PGP, H2AC20, DNAH14, FOXJ1, TMUB1, EMP1, RMI2, CDC42EP1, CELF1, CDK2AP2, DUT, RSL24D1, RNASEH2A, EIF2S3, TOR1AIP2, ATP1B3, RAN, BCL2L12, MDM4, ATP1B1, VBP1, CD9, HSP90B1, FAM107B, PKP4, SPATC1L, HIPK2, HES1, S100A4, PAX8, SRI, LMCD1, RRM2, SMARCB1, RUVBL2, TMEM176A, CHAF1A, CCNB1IP1, PGK1, CALR, LAMC1, TBC1D7, CHCHD3, SLC38A2, SRSF10, USP22, RALBP1, CENPH, CCT2, TPST2, SH3BGRL3, GLRX, MIMS2, FZD8, SLC25A5, GINS2, NDUFB1, NDFIP1, KDELR1, IFRD2, UCHL1, AP1S2, TCEA2, ZNF32, COTL1, CENPV, DNPH1, TMEM123, NDUFV2, EIF4E2, CKLF, EMC9, FAM162A, TSEN15, ANXA4, VPS72, AURKB, PLOD2, SHMT2, LAPTM4B, AURKAIP1, JAGN1, CLDN5, EZR, COL9A3, SUPT16H, SMIM24, FKBP8, PRAF2, ELF3, NUF2, SOX9, RNH1, PEDS1, MCRS1, TMA7, HDAC2, SUMO3, SRP19, UQCC5, TMEM160, SGO2, FANCG, ASPM, ARPC1A, TUBG1, XRCC6, HLA-C, SLC38A1, IGFBP7, ENO1, DAD1, GRN, TSC22D4, GFRA1, RFC4, MMP7, CDCA7, PGPEP1, CCDC74B, PCLAF, GPATCH4, PTGDS, CARHSP1, KRT19, WDR43, PRR11, EEF2, KPNB1, DNAJC15, DCTPP1, TK1

Column: 41598_2025_98463_MOESM2_ESM.xlsx-Doublet-specific_signature_gene-Unnamed_0
Genes (109): CRYAB, PPDPF, PSMD2, TACSTD2, ARL13B, SLC41A3, PRSS2, ADISSP, EIF3K, PGS1, CRABP2, SAT1, PIGT, AKR1C3, WFDC2, ENO1, PPA1, UXT, MKKS, HPS3, UPK3B, KCNK15, RAB5IF, CD9, PATZ1, NQO1, UQCRFS1, RAB5B, PDZK1IP1, UACA, EFNA1, TBC1D17, CFB, MT1G, PLLP, DDX5, UBA52, KRT8, AP2M1, SEC11C, KRT19, C19orf33, RNASET2, ARMCX6, KRT18, MRPL47, SUB1, RBMX2, SLC25A5, SLC25A3, HSP90B1, TCEAL1, ATP2A2, TXNRD1, PRXL2A, BTG3, MAL, PXMP2, CDKN2A, ANXA11, TM4SF1, RANBP1, CIRBP, APOA1, GHITM, RAN, PQBP1, MT1F, SNRPF, DDX21, PRSS1, CLDN16, FOLR3, ANXA7, KLK6, CRIP1, CCT2, NOC4L, CEBPB, KRT7, SPOCK2, ASL, CLDN3, SHMT2, PIK3IP1, NIPSNAP3A, ECE2, GAPDH, LAPTM4A, ATF5, BIK, BRI3, HMGB3, PGK1, CD74, ATP5F1A, PTGDS, VDAC2, RACK1, IL4I1, CCL28, KLK5, BST2, NECAB3, UBA1, STON2, C20orf204, OST4, G6PD

Column: 41598_2025_98463_MOESM2_ESM.xlsx-Doublet-specific_signature_gene-Unnamed_6
Genes (115): SMARCA4, PRIM1, DTL, HELLS, XRCC2, ATAD5, RECQL, PRKDC, DNPH1, CENPK, RRM2, PCNA, NRP1, TMEM106C, TYMS, RAD51AP1, CACYBP, NUSAP1, DEK, PCSK1, CKS2, RANBP1, CDK1, MYBL2, UBE2T, TBC1D7, NUF2, DHFR, ZWINT, SIVA1, EMC9, MKI67, CENPA, CENPV, SLBP, PPIF, LIG1, GGH, TMPO, KIF14, ADD2, CENPH, RALBP1, CDCA7, CCDC34, PGP, BRCA1, CDCA3, PXMP2, IFRD2, TUBG1, ATAD2, CENPM, THYN1, CHAF1A, C21orf58, CXCL14, FDPS, DNMT1, CTNNAL1, TK1, ORC6, TOP2A, RNASEH2A, DUT, GINS2, FBXO5, MCM3, GPR161, XRCC6, SNRPB, TUBA1B, SLC29A1, EMD, GTSE1, TPX2, HMGB2, SMC4, ASPM, UBE2S, H4C3, RAB11FIP2, HMMR, PRR11, PCLAF, SGO2, PDIA3, PARP1, MCM2, NDUFA9, BCL2L12, CKS1B, MOXD1, MCM5, FABP5, UBE2C, CENPF, TCEA2, AURKB, HAPLN3, CENPU, NUDT1, RMI2, CKLF, RFC4, GMNN, PIGX, ATP1B3, BIRC5, MCM7, SVIP, LAPTM4B, SPC25, SOD3, AKR1B1

Column: 41598_2025_98463_MOESM2_ESM.xlsx-multivariate_Cox_significant-genes; 41598_2025_98463_MOESM2_ESM.xlsx-univariate_Cox-genes
Genes (29): RMI2, PTGDS, SMARCA4, CCT2, VDAC2, NUSAP1, DDX5, HMGB2, SVIP, RAN, CKS2, GAPDH, CKLF, UBE2T, PXMP2, MCM3, EMC9, DNMT1, UBE2S, TACSTD2, CDCA3, NQO1, TK1, KLK1, CENPH, SLC25A5, SMC4, XRCC2, AP2M1

Column: 41598_2025_98463_MOESM2_ESM.xlsx-tumor_multivariate_significant-genes
Genes (47): EMC9, ATAD5, DNMT1, CD74, MCM2, PGP, KLK1, RNASET2, BRCA1, ORC6, HMGB2, AP2M1, XRCC2, WFDC2, CDCA3, CKS2, CLDN16, CENPM, NOC4L, NUSAP1, CCDC34, ANXA11, PIK3IP1, UBE2T, SLC25A3, LIG1, UBE2S, MCM3, CCT2, TACSTD2, PQBP1, CKLF, GAPDH, SLC25A5, SMC4, PXMP2, PTGDS, GHITM, CENPK, TXNRD1, CENPH, VDAC2, SVIP, CENPF, PPA1, DDX5, ASL

Column: 41598_2025_98463_MOESM2_ESM.xlsx-stroma_multivariate_significant-genes
Genes (35): XRCC6, NUSAP1, MKI67, CKS2, CCT2, WFDC2, PTGDS, PIK3IP1, MCM3, AP2M1, PXMP2, KLK1, PDIA3, SVIP, ASL, UBE2T, CDCA3, EMC9, SLC25A3, ORC6, SMC4, XRCC2, DDX5, CENPF, CCDC34, UBE2S, VDAC2, GHITM, TOP2A, CKLF, CENPM, PQBP1, BRCA1, HMGB2, GAPDH

Column: 41598_2025_98463_MOESM2_ESM.xlsx-immune_multivariate_significant-genes
Genes (39): STON2, CENPH, NQO1, RAB11FIP2, CCDC34, XRCC2, UBE2C, BIK, AP2M1, ATAD2, UBE2T, DNMT1, CCT2, CDCA3, FBXO5, NUSAP1, CKLF, GAPDH, PTGDS, RECQL, CENPF, UBA52, ORC6, RAN, CENPK, UXT, NECAB3, CKS2, RAB5B, HMGB2, SVIP, GHITM, PXMP2, MCM3, EMC9, VDAC2, SMC4, MCM2, RMI2
